Gene lists read by software from the paper's tables and supplementary files (Rummagene). Names were converted to human gene symbols, whatever the organism studied; row order is not kept.

Genes (9): CKS1B, CSE1L, DDX27, GET4, MRGBP, PARD6B, RAE1, TOMM34, YTHDF1
Column: cancers-12-03833.nxml--Gene_Symbol
Caption: KEGG PATHWAY in the analysis of DAVID of the 2815 IDs are listed in **Table 9**  Genes that have “metabolism” term in KEGG PATHWAY annotation in DAVID analysis. The total 166 genes were selected as metabolism-related genes in KEGG PATHWAY annotation as the result of DAVID analysis of the total 2815 probe set IDsPAFAH1B1PDGFRAPNPT1PRIM1PRIM2PTGES2PTGES3PTGS1PRKCBPRUNE1PNPOPYCR1PYCR2PCRAC3RRM1RRM2RPIARPESEPHS1SELENOISRRSLC1A5SLC44A5SLC7A5SORDSRMSMOXSMPD4TAZTXNDC12TXNRD1TXNRD2TK1TYMSTPOTALDO1UMPSUCKL1ZNRD1

Genes (17): CDKN2A, DNMT3B, E2F1, EIF4E, HGF, KDM1A, MEF2D, MITF, NCOA3, NFE2L1, NFE2L2, PTGER2, SMARCB1, TBX2, TP53, TP63, TRAP1
Column: cancers-12-03833.nxml--Regulators

Genes (21): AREG, BNIP3L, CDKN2A, CSF2, E2F1, E2F3, EGFR, EP400, ERBB2, HGF, KDM1A, KDM5B, MITF, MYC, MYCN, NUPR1, PTGER2, RABL6, TBX2, TP53, YAP1
Column: cancers-12-03833.nxml--Upstream_Regulators

Paper: PMC7765985
